Paper: PMC11345627
Gene lists read by software from the paper's tables and supplementary files (Rummagene). Names were converted to human gene symbols, whatever the organism studied; row order is not kept.

Column: Table3.xlsx-Target-Disease_target
Genes (1049): AADAC, AADAT, ABAT, ABCA13, ABCB1, ABCG2, ABTB2, ACE, ACHE, ACOD1, ACP1, ADAM10, ADCY10, ADCY5, ADCYAP1, ADD2, ADGRA3, ADM, ADORA1, ADORA2A, ADRA1A, ADRA2A, AGER, AGO2, AHR, AICDA, AKAP17A, AKT1, ALB, ALDH1A1, AMPH, ANGPTL3, ANK3, ANKK1, ANKRD11, ANKRD18A, ANO3, ANPEP, APC, APOA1, APOB, APOC2, APOD, APOE, APOH, APOL1, APOL2, APOL4, APP, AQP4, ARC, ARFGAP1, ARFGAP3, ARHGEF9, ARID2, ARNT2, ARRB2, ARVCF, ARX, AS3MT, ASH1L, ASMTL, ASTN2, ATM, ATP13A2, ATP1A2, ATP1A3, ATP2A2, ATP2C2, ATP5F1E, ATP6V0C, ATP7B, ATP9A, ATXN1, ATXN2, ATXN3, AURKB, AURKC, BACE1, BAP1, BAX, BCHE, BCKDHB, BCR, BCS1L, BDKRB1, BDKRB2, BDNF, BECN1, BGLAP, BIRC6, BLM, BLOC1S1, BMAL1, BMI1, BMP4, BMP6, BRAF, BRCA1, BRCA2, BRD1, BTBD3, BTBD9, C19orf12, C4A, C4B, C4B_2, C9orf72, CACNA1A, CACNA1C, CACNA1G, CACNA1H, CACNA2D1, CACNB2, CACNB4, CACNG2, CACNG5, CALB1, CALB2, CALCA, CALY, CAMK2A, CAMK2G, CAMTA1, CARS1, CBL, CCK, CCKAR, CCKBR, CCL2, CCL5, CCN1, CCN2, CCN3, CCN6, CD1A, CD209, CD24, CD274, CD33, CD34, CD38, CD40LG, CD44, CD47, CDC20, CDC42, CDC42SE2, CDH10, CDH2, CDIP1, CDK20, CDK5, CDKL5, CDKN1B, CDKN3, CELSR3, CENPL, CETP, CGA, CGB5, CHAT, CHD2, CHD4, CHD8, CHGB, CHI3L1, CHL1, CHMP2B, CHN2, CHRFAM7A, CHRM1, CHRM2, CHRM5, CHRNA2, CHRNA4, CHRNA5, CHRNA7, CHRNB2, CHUK, CIT, CIZ1, CKM, CLCN2, CLCN6, CLEC1B, CLEC4M, CLINT1, CLN5, CLN6, CLOCK, CLSTN1, CLTRN, CNIH1, CNIH2, CNIH3, CNNM2, CNP, CNR1, CNTF, CNTN1, CNTN4, CNTN5, CNTN6, CNTNAP2, COASY, COL17A1, COL7A1, COMT, CP, CPLX1, CPLX2, CPOX, CPT2, CREB1, CREBBP, CRH, CRHR1, CRKL, CRP, CSF2, CSK, CSMD1, CSMD2, CSNK2B, CSRNP3, CST6, CTC1, CTNNA3, CTNNB1, CTNND2, CTSB, CTSF, CTSS, CXCL1, CXCL10, CXCL11, CXCL12, CXCL8, CXCR2, CXCR4, CYFIP1, CYLC2, CYP11A1, CYP17A1, CYP1A2, CYP2C19, CYP2D6, CYP3A4, DAO, DAOA, DAXX, DBH, DCAF17, DCLK1, DDC, DEAF1, DEPDC5, DGCR6, DHH, DHRS11, DISC1, DISP1, DLG1, DLG2, DLG3, DLG4, DLGAP1, DLGAP2, DLGAP3, DLK1, DLL1, DMD, DNAJC13, DNAJC5, DNMT1, DPP10, DPP6, DPYSL2, DPYSL5, DRD1, DRD2, DRD3, DRD4, DRD5, DTNBP1, DVL1, ECT2, EFHC1, EGF, EGFR, EGR1, EGR3, EHMT1, EIF2S3, EIF5A, ELANE, EMC10, ENO2, EPAS1, EPCAM, ERBB2, ERBB3, ERBB4, ERCC6, ERVW-1, ESR1, ESR2, EZH2, F10, F2, F2RL1, F3, F5, FA2H, FAAH, FAN1, FBXL3, FBXO7, FEZ1, FGF10, FGFR2, FHIT, FKBP5, FMR1, FN1, FOLH1, FOS, FOXD3, FOXG1, FOXP2, FSTL1, FTL, FUS, FUT4, FUT9, FYN, FZD3, FZD6, FZD7, G3BP2, GABBR1, GABRA1, GABRA2, GABRA6, GABRB1, GABRB2, GABRB3, GABRD, GABRG2, GAD1, GAD2, GAMT, GAP43, GAPDH, GARIN5A, GAST, GATAD2B, GBA1, GBA3, GCDH, GCH1, GDF15, GDNF, GFAP, GHRL, GLDC, GLI1, GLI2, GLS, GLUD1, GLUL, GMNN, GNA13, GNA14, GNAL, GNAO1, GNB1L, GNB3, GNL3, GNRH1, GP1BB, GPHN, GPR153, GPR55, GPR78, GPX1, GRIA1, GRIA2, GRIA3, GRIA4, GRID1, GRID2, GRIK1, GRIK2, GRIK3, GRIK4, GRIK5, GRIN1, GRIN2A, GRIN2B, GRIN2C, GRIN2D, GRIN3A, GRIN3B, GRIP1, GRM1, GRM2, GRM3, GRM4, GRM5, GRM7, GRM8, GRN, GSK3A, GSK3B, GTPBP2, GYPE, H2AC18, H4C14, HADHA, HADHB, HCN1, HCN4, HCRT, HCRTR1, HCRTR2, HDC, HECW2, HEPACAM, HINT1, HIRA, HIRIP3, HIVEP1, HLA-B, HLA-DQB1, HLA-DRA, HLA-DRB1, HLF, HMBS, HMGCR, HOMER1, HOXA10, HPCA, HPRT1, HRH1, HRH2, HRH3, HSPA1A, HSPA4, HSPA5, HSPA8, HSPB1, HSPD1, HSPG2, HTR1A, HTR1B, HTR1D, HTR2A, HTR2B, HTR2C, HTR3A, HTR3B, HTR3C, HTR3E, HTR4, HTR6, HTR7, HTT, IBSP, ICAM1, ID1, ID4, IDO1, IER3, IFIT2, IFNA1, IFNB1, IFNG, IGF1, IGLON5, IHH, IL10, IL12A, IL17F, IL18R1, IL1B, IL2, IL4, IL6, IL6R, IMMP2L, IMPA2, INS, IQCK, IQSEC2, IRAK1, IRF3, ISG15, ISL1, ITGA1, ITGA2B, ITGA4, ITGA6, ITGAV, ITGB1, ITGB3, ITGB5, ITIH3, IVNS1ABP, JARID2, JMJD1C, JPH3, KALRN, KATNAL2, KCNA1, KCNA2, KCNA4, KCNB1, KCNB2, KCND3, KCNE1, KCNH2, KCNJ3, KCNMA1, KCNN1, KCNN2, KCNN3, KCNQ2, KCNQ3, KCNT1, KCTD12, KCTD13, KCTD17, KDELR2, KDM2B, KDM4C, KDM6A, KDM6B, KEL, KIAA1586, KIF11, KIF1B, KIT, KLK3, KLRK1, KMO, KNG1, KNOP1, KRT13, KRT19, KRT5, KYAT1, LACTB, LAMA1, LAMA5, LARS2, LCAT, LEF1, LEP, LGI1, LIMK1, LIMK2, LINGO1, LMNA, LMNB1, LMX1A, LMX1B, LOX, LPL, LPP, LRRK2, LRRTM1, LSAMP, LTA, LY6G6F, LYN, MACROD2, MAD1L1, MAG, MAGOH, MAGOHB, MANBA, MAOA, MAOB, MAP1B, MAP2, MAP2K1, MAP2K7, MAP6, MAPK1, MAPK14, MAPK3, MAPK6, MAPKAPK2, MAPT, MARCKS, MAVS, MBD5, MBP, MBTPS2, MDGA1, MDH1, MECP2, MED12, MEF2C, MEGF10, METTL14, MICB, MKRN3, MLC1, MMP14, MMP8, MOBP, MOG, MRPL3, MSRA, MTA1, MTDH, MTHFR, MTOR, MTTP, MYC, MYCBP2, MYH6, MYO16, MYT1L, NANOG, NAV1, NBPF3, NCAM1, NCAN, NCBP1, NCBP2, NCS1, NDE1, NDEL1, NDRG1, NDUFV2, NECTIN1, NEDD4L, NEFL, NEK2, NF1, NF2, NFATC2, NFKB1, NFKBIA, NFKBIL1, NGF, NGFR, NIPBL, NKAIN3, NKX2-1, NLGN1, NLGN3, NLGN4X, NMBR, NOL11, NOS1, NOS1AP, NOS2, NOTCH1, NOTCH4, NPAS3, NPFF, NPPB, NPR1, NPSR1, NPY, NQO1, NQO2, NR3C1, NR3C2, NR4A1, NR4A2, NRAS, NRG1, NRG3, NRGN, NRP1, NRP2, NRTN, NRXN1, NRXN2, NRXN3, NSF, NTF3, NTNG1, NTNG2, NTRK1, NTRK2, NTRK3, NTS, NTSR1, NUMB, ODAPH, OLIG2, OPRD1, OPRK1, OPRM1, OTOA, OXT, OXTR, P2RX3, P2RY2, P4HB, PAFAH1B1, PAH, PANK1, PANK2, PANK3, PANK4, PARD3B, PARK7, PCDH10, PCDH15, PCDH17, PCDH19, PCNT, PCSK9, PDCD6IP, PDE10A, PDE11A, PDE4B, PDGFB, PDLIM5, PDPN, PDYN, PHF1, PICK1, PIK3CA, PIK3CG, PINK1, PIP4K2A, PKM, PLA2G1B, PLA2G2A, PLA2G4A, PLA2G6, PLAT, PLEKHG4, PLK1, PLP1, PLXNA2, PNKD, PNOC, PNPO, PNPT1, POMC, POSTN, POU1F1, POU5F1, PPARA, PPARG, PPP1R13B, PPP1R1B, PPP1R9B, PPP2CA, PPP2R3B, PPP3CC, PPT1, PRICKLE1, PRKCD, PRKCI, PRKN, PRKRA, PRL, PRMT1, PRNP, PRODH, PROM1, PRPF6, PRR11, PRRT2, PSAP, PSAT1, PSD4, PSEN1, PSMA1, PTCHD1, PTEN, PTGDS, PTGIS, PTK7, PTPN6, PTPRD, PTPRM, PTPRT, PUF60, PVALB, QKI, RAB3GAP1, RAI1, RBFOX1, RBM12, RELA, RELB, RELN, RGS10, RGS4, RHO, RICTOR, RIGI, RIMS2, RNASE3, RNF135, ROBO3, ROBO4, RPS6KA1, RREB1, RSRC1, RTN4, RTN4R, RUNX2, RXRB, S100B, SALL4, SAR1B, SBF1, SCD, SCN10A, SCN11A, SCN1A, SCN1B, SCN2A, SCN2B, SCN3A, SCN3B, SCN4A, SCN4B, SCN5A, SCN7A, SCN8A, SCN9A, SCNM1, SCT, SDC1, SEC24C, SELENBP1, SELP, SEMA3A, SEPTIN5, SERPINA1, SERPINA3, SETD1A, SGCA, SGCE, SH3TC2, SHANK2, SHANK3, SHH, SHOC2, SIGMAR1, SIM1, SIRT4, SIX1, SLC12A2, SLC12A5, SLC17A6, SLC17A7, SLC18A1, SLC18A2, SLC1A1, SLC1A2, SLC1A3, SLC1A4, SLC22A3, SLC25A22, SLC2A1, SLC32A1, SLC6A1, SLC6A2, SLC6A3, SLC6A4, SLC6A5, SLC6A9, SLC8A1, SLITRK1, SLITRK5, SMAD2, SMAD4, SMAD6, SMARCA2, SMARCA4, SMARCB1, SMARCE1, SMO, SNAP25, SNCA, SNCG, SND1, SNX13, SNX27, SOD3, SOX10, SOX18, SOX2, SOX4, SP1, SP4, SPATA13, SPCS1, SPP1, SPR, SPTAN1, SPTBN1, SQSTM1, SRCAP, SRR, SST, ST8SIA2, ST8SIA4, STAT1, STAT2, STAT3, STX1B, STXBP1, SUFU, SULT4A1, SUMF1, SYN2, SYN3, SYNGAP1, SYNGR1, SYP, TAAR6, TAC1, TACR1, TACR3, TACSTD2, TAF1, TAF13, TAF1L, TAF2, TARDBP, TAS2R38, TBC1D15, TBC1D24, TBP, TBX1, TBXA2R, TCF4, TCF7L2, TCIM, TDO2, TDRD3, TENT5A, TERT, TG, TGFB1, TGFB2, TGFBR2, TH, THAP1, THBS2, THPO, THY1, TIMM17A, TIMM8A, TJP1, TLR3, TLR4, TLR7, TMEM132D, TMEM185A, TMEM240, TMLHE, TNC, TNF, TNFRSF11B, TNFRSF1A, TNFRSF1B, TNFSF10, TNNC1, TNNI3, TNNT2, TOP2A, TOP3B, TOR1A, TOR1AIP2, TOR1B, TP53, TP63, TPH1, TPH2, TPP1, TRAF7, TRAPPC9, TRO, TRPA1, TRPC4, TRPM8, TRPV1, TSC2, TSG101, TSGA10, TSNAX, TSPO, TTBK1, TTBK2, TTF2, TTPA, TTR, TWSG1, TXNL1, TYR, TYW3, UBE2L3, UCN2, UFD1, UHMK1, ULK4, VCX3B, VEGFA, VEGFC, VIM, VIPR2, VLDLR, VPS13A, VPS13B, VPS13C, VPS13D, VPS35, VRK2, VWF, WASHC2C, WDR45, WDR5, WDR7, WNT1, WNT5A, WWC1, XBP1, XK, YBX1, YWHAH, YWHAQ, ZBED1, ZBTB20, ZDHHC8, ZFAND4, ZFHX4, ZIC2, ZNF331, ZNF497, ZNF597, ZNF804A, ZSWIM6

Column: Table3.xlsx-Target-Drug_target
Genes (323): AAAS, ACHE, ACLY, ACP4, ADRA1A, ADRA2A, ADRB1, ADRB2, ADRB3, AGR3, AHR, AHSA1, AJUBA, ALDH3B2, ALG8, ALOXE3, ALYREF, ANAPC5, ANAPC7, AOC2, AQP3, AR, ARFGEF2, ARHGAP39, ARHGEF39, ARID4B, ATP5F1B, B4GALT7, BARD1, BAX, BCL2, BCL2L1, BCL2L12, BCL9L, BDNF, BIRC5, BLOC1S6, BMAL2, BUB1, C2orf69, CALM3, CANT1, CARD8, CARHSP1, CASP3, CASP8, CASP9, CAT, CAV1, CBX4, CCDC47, CDC25C, CDC37, CDC50A, CDK2, CDKN1A, CDKN2AIP, CENPL, CENPO, CENPQ, CEP57L1, CEP85, CFLAR, CHAT, CHEK2, CHRM1, CKAP4, CMTM8, COA1, COCH, COG4, COL21A1, CORO1B, COX10, CREG1, CSE1L, CSTF1, CTNNAL1, CTNND1, CXCL8, CYB5B, CYP1A1, CYP1B1, CYP21A2, CYREN, DCTPP1, DDX56, DENND11, DENND1C, DHTKD1, DIO1, DNAJA2, DNAJC16, DPY19L1, DRD2, DUOX2, DYNC1LI1, EBAG9, EIF6, ELMO2, ELP5, ELP6, EMD, EPS15L1, ESR1, ESR2, ESYT2, F2R, F8A1, FAM149B1, FAM161B, FAM174B, FBLIM1, FIRRM, FOS, FUS, GADD45GIP1, GAP43, GEMIN4, GGT5, GLUL, GOLGA2, GPATCH11, GRIA2, GSTA1, GSTA2, GSTM1, GSTM2, GSTP1, HAS2, HAUS2, HAUS8, HECTD3, HERC5, HERPUD2, HIF1A, HMGCR, HOXC13, HSD3B1, HSD3B2, HTR3A, HYPK, ICAM1, IFNA13, IFT122, IGF1, IGFLR1, IL10, IL1B, IL20, IL6, IMP4, INCENP, INO80E, IRF2BP2, ISYNA1, ITGB5, JUN, KCNH2, KIAA0513, KIAA0586, KIAA1191, KSR2, LAGE3, LDLR, LEPR, LIG1, LIN52, LIN7C, LRP10, LUC7L, MAGI1, MAOA, MAOB, MAP2, MDC1, MEAF6, MEPCE, MFAP1, MIX23, MKI67, MMP1, MMP8, MPO, MRPL37, MSLN, MTCP1, MTFP1, MYCBP, NAB1, NCAPH2, NDFIP1, NEBL, NELL2, NFKBIA, NOS2, NOS3, NOSTRIN, NPM3, NR2C2AP, NR3C1, NRM, NUP205, NUP50, OARD1, OPCML, OPRD1, OPRM1, OXA1L, PAGR1, PAIP1, PAXX, PBK, PCYT1A, PDE10A, PGR, PGRMC1, PHOSPHO2, PKIB, PLB1, PLEKHB2, PLGRKT, PLK1, PLPP6, PM20D2, PML, POLD1, POLD3, PON1, PPARG, PPP3CA, PRKCA, PRKCB, PRPS2, PRSS1, PSMD3, PSMG3, PTCD3, PTEN, PTGER3, PTGS1, PTGS2, RAB24, RAD21, RAD51, RAE1, RB1CC1, RCCD1, RELA, RMI1, RNF26, RPF2, RTP1, RUNDC3A, RUNX1T1, RXRA, RXYLT1, SAAL1, SAFB, SCN5A, SDHB, SELE, SELENOI, SELENOT, SFXN1, SHROOM3, SKA3, SLC25A29, SLC27A3, SLC2A4, SLC35E1, SLC6A2, SLC6A3, SLC6A4, SNRNP25, SOCS5, SOD2, SPIRE2, SRPRB, STAT1, STAT3, SYNJ2BP, TCEAL7, TEDC1, TEP1, TFF1, TGFB1, TGFB2, THEM6, THOC5, THSD4, TIMM21, TIMP2, TLCD1, TLK2, TMC4, TMED8, TMEM107, TMEM150A, TMEM150C, TMEM181, TMEM230, TMEM237, TNF, TOE1, TRMT10A, TRPA1, TRPM8, TSPAN31, TTC9, TYRP1, UBE2H, UBR7, USP40, VCAM1, VEGFA, VEZF1, WASHC4, XPO7, ZCCHC10, ZDHHC6, ZNF277, ZSWIM8

Column: Table3.xlsx-Target-Effect_target
Genes (53): ACHE, ADRA1A, ADRA2A, AHR, BAX, BDNF, CENPL, CHAT, CHRM1, CXCL8, DRD2, ESR1, ESR2, FOS, FUS, GAP43, GLUL, GRIA2, HMGCR, HTR3A, ICAM1, IGF1, IL10, IL1B, IL6, ITGB5, KCNH2, MAOA, MAOB, MAP2, MMP8, NFKBIA, NOS2, NR3C1, OPRD1, OPRM1, PDE10A, PLK1, PPARG, PTEN, RELA, SCN5A, SLC6A2, SLC6A3, SLC6A4, STAT1, STAT3, TGFB1, TGFB2, TNF, TRPA1, TRPM8, VEGFA
